Paper: PMC5055181
Source: Rummagene, which extracts columns of genes from supplementary tables. Genes are given as human symbols even where the study used another organism, and not in the table's order.

Column: CAM4-5-2249-s001.docx-0-Unnamed_0; CAM4-5-2249-s001.docx-1-Unnamed_0; CAM4-5-2249-s001.docx-2-All_Patients
Caption: Table S1. Marker properties. Table S2. Kendall's Tau correlation coefficients for each plasma marker analyzed. Table S3. Prognostic analyses for each marker  Click here for additional data file
Genes (6): EGF, EGFR, ERBB2, ERBB3, HBEGF, NT5E
